Paper: PMC13812705
Gene lists read by software from the paper's tables and supplementary files (Rummagene). Names were converted to human gene symbols, whatever the organism studied; row order is not kept.

Column: mmc1.pdf-1-CurPocket; mmc1.pdf-3-CurPocket
Genes (5): C5, ID1, C2, C4A, C3
